Gene lists read by software from the paper's tables and supplementary files (Rummagene). Names were converted to human gene symbols, whatever the organism studied; row order is not kept.

Genes (5): IL2, IL13, IL5, CXCL10, IL10
Column: 12890_2020_Article_1280.nxml--Cytokine; 12890_2020_Article_1280.nxml--Cytokines
Caption: test indicated no evidence of bias among the studies for any cytokines meta-analyzed (Table **4**)  Statistical measure of publication bias for each cytokineIL-2IP-10IL-5IL-13IFN-γIL-10TNF-α

Paper: PMC7502022
